Source: Rummagene, which extracts columns of genes from supplementary tables. Genes are given as human symbols even where the study used another organism, and not in the table's order.

Genes (838): MSH4, PXDN, GLI3, PCDHB5, OR6F1, MAGEC3, CNTN4, MYO18B, C8orf34, CREBBP, EP400, SLITRK4, HGF, NUP210L, CDH18, COL24A1, MYH8, F5, PDZRN4, CACNA1G, MED12, VWA3B, ZNF236, AFDN, ACACB, SCN3A, MORC1, DCAF4L2, ATP10B, PCDHA5, POLE, MYH6, THSD7A, ADAMTS16, KIAA1549, SAGE1, ABCC8, NAV2, POTEC, SEMA5B, SCN4A, NLRP12, GPC5, GRM1, BCLAF1, ATP10A, DYNC1H1, RYR1, CACNA1C, KLHL4, PLCB1, SPAG17, NOTCH2, MAGEL2, SCN5A, DIDO1, PCDHGB2, OLFM3, ALPK3, OR2L13, LCT, FOLH1, SLCO1C1, NALCN, RYR3, SHANK1, CNTNAP2, COL5A3, DNAH8, MPEG1, KCNA4, CELSR2, DSG1, OR2M3, CFAP44, ANK3, ITGAX, LRRTM1, COL9A1, SLCO1A2, DSG4, PARD3B, PLXNB2, TRIM58, UNC13C, AHNAK, OR2T3, POTEF, PDE4DIP, FCRL4, SVEP1, NID2, OR10G4, KLHL1, PTPRO, FLG, NRXN2, SLITRK5, TRRAP, CRB1, PCDH15, ESRRG, FAM135B, PTPRC, OR2T34, OR4N4, CACNA1I, KNDC1, MYH4, PTPRZ1, SEMA5A, ANO4, ACSM2A, LAMA1, NPHS1, ABCA4, EGFLAM, SALL1, CLVS2, DNAH11, PCLO, CHAT, MUC3A, SCN2A, MROH2B, LRRC7, HERC1, HRNR, SEMA6D, ANK2, DNAH9, NCKAP5, GARIN3, POTEG, MDN1, APOB, FMN2, BAZ2B, ZNF676, POTEE, RGS7, NDST4, NELL1, MAGI2, SLIT3, GREB1, OR2AK2, LAMB4, MYH1, COL12A1, VCAN, DSCAM, ARID1B, NLRP13, CWH43, FAT4, ZNF208, IMPG1, SYNE1, STXBP5L, GRID2, FAT3, SACS, LRP1B, WDR72, HERC2, OR2T2, C6orf118, PLCL1, OR2T1, PIK3CG, ADAMTSL3, HUWE1, DMD, NLGN1, FCRL3, PIK3CA, NLGN4X, ALPK2, DCSTAMP, NLRP7, KMT2A, ANKS1B, CEP350, NLRP5, MYT1L, ADGRB3, CFH, TMEM131, ZNF716, MACF1, ADAMTS19, VPS13C, CEP192, CHD7, LRRTM4, RP1, OR4C15, SPHKAP, FRMPD1, TRHDE, OCA2, CDH9, ZNF536, ZNF33A, GCN1, CTNNA3, NCOR1, CDH10, ARHGAP31, HMCN1, NES, IGSF9B, MUC5AC, RASGRF1, PTGER3, SLC26A7, CTTNBP2, GRIN2A, EPHA3, ZFPM2, TPR, RIMS1, EPB41L3, AMPH, ARHGAP35, MME, PKD1, WDR7, FLNC, PKD1L1, USH2A, GAD2, CCT8L2, LYST, SCN10A, MYO15A, GPR158, NOS1, ZBBX, ADGRG4, CDKN2A, CFAP61, BOD1L1, CDH12, ROS1, CDH11, LRRC66, MYO7B, SATB2, GRM8, GRIN2B, BRINP1, MED12L, KMT2C, VEPH1, SPTBN4, OR11H12, CCDC141, FNDC1, LAMA2, ASH1L, PCDHA2, SRRM2, RGS22, ABCC9, HSPG2, CUL3, COL4A4, NCAN, KCNH1, DTNA, FSIP2, ABCB1, LRFN5, RTTN, AMER3, CPS1, SIPA1L3, CNTN3, MTUS2, DLG2, MYCBP2, SEMA3E, DSCAML1, ADAM2, PTPRN2, MXRA5, DNAH5, OTOF, SLC6A3, DNAH10, PREX1, OR10G7, MYO10, COL19A1, ADGRL2, FREM1, ZEB1, NEB, OR2G3, COL6A3, CADPS, CNTN6, NCAM2, TFAP2D, ZFHX4, UTRN, TTC14, LRP2, OGDHL, FSCB, SGIP1, CHRM2, OR2C3, ANK1, TPH2, MUC4, EPHA5, EYS, TAF1L, DST, GALNT13, BRCA2, FCRL5, RIMS2, USP29, EPPK1, PNLIPRP3, CDH23, HECTD4, ZEB2, OR5F1, USP34, ZNF257, NRAP, KIF21A, LAMA5, COL4A2, COL22A1, TRPM6, TRPC5, TMPRSS15, ERBB4, COLEC12, SCN7A, DPP6, NF1, MAGEB6, LRRC4C, CACNA1E, SLIT2, ABCA8, SYNE2, CR2, BRINP3, TSHZ2, SLITRK2, TGM6, XIRP2, CDH6, COL11A1, GRIN3A, SCN11A, OBSCN, PRUNE2, KIAA1549L, MYH9, C6, PPP1R3A, TECTA, OR4A15, WSCD2, SLCO1B1, ZDBF2, IL1RAPL1, DSP, TDRD5, POLQ, SLITRK3, ATM, MYH11, SI, PXDNL, ZNF98, DNAH2, TBX22, CUBN, ITIH6, IMPG2, RIMBP2, ABCG8, CD163, SLC12A5, CRACD, CACNA2D4, SCAND3, THBS2, TG, LPA, TRIOBP, CFAP47, TENM4, RNF213, NFE2L2, CR1, DOCK11, OR5D18, DCC, ADAMTS20, MDGA2, NRG3, LAMA4, ASTN2, TIAM1, POTEH, TRIM48, MASP1, HDAC9, COL20A1, MYO16, ATRNL1, COL6A6, ACAN, PCDHB7, C10orf71, MAP3K19, FAT1, NBEA, NSD1, MAGEC1, PKHD1L1, OR8H2, SIGLEC1, SMG1, PAPPA2, ABCA9, CACNA1S, PCDHGA2, ACSS3, ZNF99, GOLGB1, OTOGL, GRIK2, PIKFYVE, KCND2, RYR2, OR5D13, PLEC, OR2T33, PRKCB, MYLK, NLRP4, MYH7, CNTNAP5, NOTCH1, ATP10D, ADAMTS12, ASXL3, ABCC12, HECW2, SCN1A, ZNF804B, UNC5D, NLRP8, RANBP2, CUX2, PDE10A, TENM3, NAV3, KIF16B, ZAN, SLC39A12, MYH13, CD5L, MMP16, KCNK10, MYBPC1, LRRK2, DOCK4, OR4D5, DCDC1, FAM47C, CHD5, VPS13B, FBN2, SLC17A6, TNR, ALMS1, KCNT2, NDN, ROBO4, HCN1, OR4M1, POM121L12, TRIO, USF3, ATP1A2, GRIA2, PCDHA6, RTL9, KCNH7, GRIK3, BIRC6, ASCC3, TP53, MUC6, KIF1B, GRIA4, ADGRL4, COL6A5, TLR4, SALL3, OR2G2, PPP1R9A, CALCR, ITPRID1, OR1C1, PDE3A, DMBT1, TKTL2, PTPRH, SLC12A1, GABRG1, MYH2, TRPM1, REG3A, TRPM3, TGIF2LX, GRID1, ITPR2, PLCH1, SPATA31E1, VWF, LILRA2, FLNA, PTPRB, NRXN1, SPTB, DNAH7, FN1, KCTD8, PCDHB8, PDZRN3, OR4C12, NCKAP1L, HFM1, PTEN, CACNA1A, PCDH11Y, ATRX, MYOM2, OR4C6, CTNNA2, CFHR4, CNKSR2, TNN, WDR17, AFF2, CLVS1, OR8J3, ERICH3, EPHA6, ADCY8, DOCK2, SPEF2, DCHS2, ARID1A, OR8I2, KMT2D, PZP, ITGA8, TRPA1, MARCO, TNXB, MCF2, ABCB5, MUC2, GABRA2, LRBA, KCNC2, F8, DMXL1, SLITRK1, FLG2, PKD1L2, MYO3A, DCAF12L1, REG1A, PDGFRA, MAP2, HECW1, SLC8A1, NPAP1, DGKB, WDFY3, CACNA2D1, PRKN, MYPN, ZNF423, OR9G1, ADAM22, MKRN3, IGF2R, PRDM9, KDR, PEG3, PDE1C, ADAMTS18, FREM2, BSN, SNRPN, ZBTB20, ATAD2, UTP20, SPATA31H1, CHD6, RASA1, OR2T4, CORIN, ANKRD30B, BCHE, PCDH17, SPATA31D1, DPP10, NETO1, ZIC4, SYTL2, ZNF804A, RB1, HTR1A, CNTN5, ADGRL3, LIG4, REG1B, CSMD1, ADGRV1, LILRB1, EPHA7, FCGBP, PEX5L, PIWIL1, CNTN1, SIM1, MGAM, PKHD1, APC, CENPE, CAMTA1, NEXMIF, DNAH3, CDH8, OR4M2, LEPR, TNIK, GALNT17, UBR4, NLRP3, ZFHX3, ABCA13, DZIP3, MYH15, AFF3, SDK1, NTRK3, FBN3, KCNJ3, GRM5, DGKI, DYSF, BRWD3, KALRN, COL1A2, DCHS1, RFX6, CDH19, HIVEP1, ROBO3, GRM3, OR4K5, COL5A1, OR5D14, THSD7B, UNC13A, SORCS1, PAPPA, KEAP1, FCRL2, CSMD2, PTPRD, PCDHA7, OR10K2, HEPH, UGT3A1, ZNF91, NRXN3, RP1L1, FRY, PCDHB12, PTPRT, TEX15, SCN9A, LRP1, ANO5, VPS13D, ACTN2, CD163L1, CCDC39, APBA2, OR10G8, LRFN2, NRK, NBAS, FBN1, DOCK10, PGK2, ASPM, MKI67, MUC17, OR5J2, PCDH10, GTF3C1, TTN, ZFYVE26, SPTA1, ZNF479, TSHZ3, BRINP2, GABRB3, FER1L6, BLTP1, ANKRD30A, SORCS3, AHCTF1, FRAS1, COL15A1, ATP13A5, SPATA31A6, RTN1, PREX2, STON1-GTF2A1L, HELZ2, FAP, PLXNA4, ADAMTS3, HYDIN, F13B, AKAP9, TMEM132D, OR4C46, CLSTN2, ADAM18, OR4N2, TPTE, ZNF831, IL7R, REDIC1, LRRIQ1, UNC79, ZNF462, OR11L1, SPEG, OR2L2, ST18, AHNAK2, PCDH11X, TLN2, RELN, AKAP13, DPPA4, MYO7A, CTNND2, CSMD3, FSTL5, FAT2, OR2W3, PCDH9, OR5L1, C7, CFTR, KIAA1210, OR2M2, PCDHB10, ANO3, PTPRM, OVCH1, ABCC11, ZNF521, ASTN1, ADCY2, FSHR, CNTNAP4, CACNA1B, MUC16, OR2G6, NLRP14, STAB2, A2M, PRKDC, PCDHA3, EPHB1, LRP5, TRPS1, ABCA1, NAALAD2, DNAH17, PRIM2, SLC44A5, ZIC1, DLC1, WNK1, CPED1, FBXW7, RUNX1T1, PDZD2, MS4A14, GABRG2, ICE1, LTBP1, TENM1, SZT2, CMYA5, TMEM132B, CNGB3, SLC17A8, REG3G, OR5T3, COL5A2, MUC5B, MTCL3, KIF2B, PPFIA2, FAM47A, TRIM51, CELSR1, AKAP6, OR5L2, COL3A1
Column: 41419_2024_6576_MOESM4_ESM.xlsx-S5-gene

Genes (12): ATP2C1, ATP2B4, RASA2, PRKCE, KALRN, ATRN, CDC42BPA, AKT3, MGLL, PTPRM, MAP2K5, PPARG
Column: 41419_2024_6576_MOESM4_ESM.xlsx-S12-HALLMARK_UV_RESPONSE_DN

Genes (43): ILF3, SRSF2, JPT1, MCM2, UCK2, DBF4, ODC1, KPNA2, H2AZ2, NASP, TOP2A, NSD2, KIF20B, PLK1, TACC3, TPX2, KIF2C, KIF22, SLC7A1, TFDP1, INCENP, LMNB1, KNL1, NUSAP1, E2F2, MYBL2, AURKA, CDK1, SFPQ, CCNB2, TENT4A, TMPO, MCM3, SAP30, EZH2, UBE2C, CCNF, CKS1B, STMN1, AURKB, KIF11, NDC80, ORC6
Column: 41419_2024_6576_MOESM4_ESM.xlsx-S12-HALLMARK_G2M_CHECKPOINT

Genes (220): ZNF219, ABCF1, RRM1, HDAC4, E2F1, ADK, CYBC1, FBXO5, PARD6B, LUC7L2, CFAP410, GINS2, MCM2, METTL2B, RAD52, TMEM18, HMGN2, ARL6IP6, HMOX2, TARS1, ADPRS, PPP2R3C, RPSA, CDKN2D, FUS, PKMYT1, SINHCAF, DDX55, SEC14L1, PKP4, PPCDC, DRC4, GATAD2A, SLC25A40, TIMELESS, PPM1D, NCOA5, ZNF165, GDF15, PIM1, WEE1, EIF3B, AHCTF1, SNRPE, DCAF17, HNRNPF, OARD1, RHBDD2, RANBP9, WDSUB1, MATCAP2, COPS3, PPM1G, MCM5, ATP13A4, C12orf57, AGFG2, FANCA, PTMA, MFAP1, TTC33, ELP6, PHTF1, PHF3, IPO7, SNRPB, SRSF1, TMEM87B, AKAP10, CENPU, CHERP, DNAJC9, PROCA1, NPAS4, TMEM106C, CCNE2, MGAT1, UBR2, MTHFD1L, CBFB, STARD13, YWHAQ, H2AC15, CEP120, SNRNP70, TBCD, SUV39H2, LZTR1, MAT2A, DNMT1, SRSF7, PARP2, LMBRD2, SIK2, NCAPD3, FANCG, ATAD5, ING3, RANBP1, PTOV1, LATS1, DCK, RFC1, FASTK, POLD1, LSM2, FBF1, PSMA1, RBSN, RNPS1, ATAD2, HSPD1, TM9SF1, TRIM37, GINS1, CCDC88A, RBL1, FKBP5, PBK, TTC21B, ATXN2L, FOXN2, FASN, HNRNPH1, FANCD2, DTNBP1, C6orf62, CDKN2C, SMIM13, LIG1, BANP, H2BC17, RO60, SLC35A3, STAG1, ACTR3C, ARL8B, AFMID, PUM2, DFFA, POLD3, LMNB1, RNF168, MXD3, BOD1, CDCA5, H3-3B, HAUS8, XYLB, TRRAP, E2F3, FBXO4, UBE2Q1, ZNF524, MRPL58, RIPK1, COG2, CREBZF, RSPH3, ERAP1, GNL1, GPANK1, H4C3, CIAO2A, L3MBTL2, BRCA1, MTF2, CDK10, ZNF367, RPL36, FBXL20, MCM4, ZC3H18, ZNF644, ALDH16A1, DLGAP4, IGF2R, ORAI1, BCL7C, DGCR8, SETX, TBX6, DHX40, UBALD2, ASXL1, IWS1, MCM10, ZBTB45, GINS3, RRM2, TLCD1, SPHK1, C14orf93, RPS15, TYK2, HDAC2, QTRT1, FEN1, KCNH4, RNF187, PPIG, BUD13, SLBP, NFE2L2, USP36, RAD51C, RAD51, MAZ, CNOT10, ZW10, EIF2AK1, PCLAF, HNRNPH3, RAB8A, HDGF, SMPD4, IL18R1, GUK1, HBS1L, NEMP1
Column: 41419_2024_6576_MOESM4_ESM.xlsx-S14-E2F1_2_3_targets

Genes (369): DYNC2I2, UGGT1, ZNF48, H4C2, DCBLD1, EIF3B, PRPF6, L1CAM, RBM28, BORA, NDUFV3, ADK, AP3B2, CCT2, ACAD9, HPCA, AGK, INKA2, SAR1B, CENPH, FNIP1, CDK5RAP3, CDCA3, ZNF33B, KHDRBS1, CAD, PPIF, MLH1, EZR, FAM120B, ANKHD1, ESYT2, DDAH1, HSD17B4, MGME1, RCC1, SARAF, PPT1, USP14, ORC3, AGBL3, PTTG1IP, COQ2, WRAP53, HSPD1, PRC1, NOLC1, ZNF280B, GORASP2, SCAF11, ZSCAN25, TBCA, SF3A3, PC, MAPK8IP2, RGL2, TLCD1, PGBD2, CITED2, RPL31, H3C4, FNBP4, DEPDC1, YWHAZ, IQSEC1, ATF3, HINT1, FANCD2, CPNE1, SLC35F5, ZMPSTE24, RFC1, SEC31A, ECI1, CENPU, FANCI, SLC39A3, RNPS1, CENPS, HSP90AB1, SGTA, BCLAF1, GTF3C2, NUCB2, DNMT1, TCEA1, DARS2, ZNF398, MSH6, METAP1D, NADK2, TBC1D15, ADPRS, HSPA1B, LTV1, EXO1, TMEM18, FAAP20, SLBP, RAD51, TRIM33, SRSF1, STX18, EPHA10, MAT2A, COPS3, CCDC18, EXOSC3, EIF2D, KANSL3, MDC1, RIF1, POGLUT3, UMAD1, CEP295, ASH2L, DHX40, PIK3R3, ALDOA, UBR2, H2BC17, AATF, CLN6, REX1BD, DIABLO, AK2, C5, CASKIN2, AIP, CENPK, DUS3L, H2AC17, ADI1, MTF2, FBXO4, IER5, NPAS4, OGDHL, STRIP2, EVI5, CLCN7, KLHL21, REEP3, SMARCC1, SNRPC, PPIG, BRME1, PCMTD2, PMVK, NCAPG2, RNF130, TDRKH, RPS3, BCL7C, HDAC2, GTPBP3, GPBP1L1, DNAJC11, SLC1A5, TTC21B, HEMK2, KIF18B, RBL1, EXOSC2, LRRC8B, HMGA1, AHCTF1, ZBTB35, RNASET2, CDC16, SPC25, IGF2R, UBE2D3, RAD9B, UBE2Q1, SPHK1, ABHD5, AP3S2, PCLAF, GPANK1, NUB1, DTL, BARHL1, MND1, TRIM44, DLG2, TOMM5, NUDC, THNSL1, CKS1B, SLC3A2, SRSF7, RBSN, PUS7, CANX, HNRNPF, RBBP4, SMIM12, CDCA5, RPS16, LATS1, RRM1, CENPQ, XYLB, GPSM3, CDCA7, CUL9, HTR5A, PPP1R8, UNK, FAM111A, KIF2C, CASP2, FUS, PMM2, AFMID, UBP1, MDM4, MRPL58, CHEK1, HBQ1, VGF, GET4, CLIC4, MAP4, NUAK2, KPNA2, POLH, NOL7, NUP210, RRM2, SYNJ2, HLCS, RAD23A, CD164, NAE1, MUTYH, E2F3, LRRC40, AEN, POM121, PRDX2, AIMP2, CYCS, BUB1B, H2AZ1, SRRM3, RHBDD1, PNPT1, ZBTB9, CERS6, CENPN, LUC7L2, MCM2, TGOLN2, PRDX1, COG2, RSRC1, AUNIP, CALM2, MED15, GDF15, FEN1, NUDT8, TMEM268, C6orf62, HES4, WDR74, CCDC34, SRSF6, TRMO, GDAP1, TOR1A, YWHAQ, DNA2, E2F6, RHBDD2, FMNL3, CDKN2C, KTI12, ZNF180, GMNN, MYC, PPP1R15B, PIDD1, SYP, GMCL1, RPL14, TBC1D13, CYB5R4, NUF2, MTFR2, RO60, MCM4, CHGB, TMEM179B, HNRNPH3, SSBP1, ASCC3, GTF3C6, FAM76B, TOR3A, STMP1, TRIM27, H4C3, XKR7, AIG1, ANXA11, NSFL1C, USP48, PSMD7, H2AC8, C19orf38, CCNA2, CRKL, CPLX2, BHLHE40, RFWD3, HADH, RBBP5, CCNL1, GINS3, UTP11, ATAD2, ZNF367, SCG3, ARL4A, H3C2, TTC33, TM9SF1, XTBD1, TOMM6, KIF20A, NFE2L2, COPS6, CDT1, HAUS8, KIF18A, CDCA2, PDIK1L, PTPDC1, DNAJC6, GCFC2, EZH2, LANCL2, CLCC1, H2AX, CCNB2, CKLF, CHRM4, N4BP2, CISD1, ERBIN, MDN1, TCEA2, C5orf24, ZNF274, OLA1, TCAIM, R3HDM2, FITM2, PAQR4, CDC27, P4HA1, TRIP11, KEAP1, XRCC2, MTOR, MSH2
Column: 41419_2024_6576_MOESM4_ESM.xlsx-S14-E2F4_5_targets

Genes (395): PTTG1, OGDHL, IQANK1, AIMP2, CDCA2, PARK7, SDF4, GBA1, CLSPN, NUF2, MTCH1, KNSTRN, ATL3, TP53BP2, CCNB2, PCYT1A, CCNF, AIP, SFT2D3, DDX31, ATP6V0E2, POLG, SGO1, H3C2, EFHB, HMGA1, CNIH4, GALNT10, HOMER1, TUSC3, C5orf24, DGCR6L, AGBL3, KIF20B, LARP1B, WDR74, FRG1, KIF14, E2F2, DIP2A, LTV1, ABRAXAS1, KIF20A, ACBD6, SGTA, SRP19, UBE2E3, KIF23, KDM1A, RRM2, ZNF280D, XKR7, LDHA, H2AC17, HBS1L, TROAP, USP32, CLCN7, UBE2T, ZCCHC7, CISD2, FBXO24, ZBTB9, TIGD7, DHX40, PCNT, HSPA1B, TMEM181, SLBP, NKIRAS1, REV3L, SLC3A2, KIF2C, ZNF785, SNX3, SLC39A13, JPT1, AGK, TCAF1, ARL5A, FMNL3, MRRF, BCLAF1, UBC, CYREN, KIF18A, H2AC25, FNIP1, SOD2, SMAD3, CCNB1, MKRN2, EIF4G2, MBTPS1, CENPA, SLC44A1, FKBP5, PCMTD2, SOAT1, TBC1D13, H2BC13, ABHD5, INAFM1, USP14, H3C10, C4orf33, BORA, RCCD1, E2F3, INCENP, HTR5A, PRC1, CCNL1, SF3B5, PRELID3B, KIF18B, SRSF4, CYCS, BRME1, RNF130, SEPSECS, TARDBP, CDK1, MTF2, MAPK8, MRPS18B, EIF2B3, NELFA, LATS1, NT5C, NCAPH, NUDC, GET4, CPEB1, NPAS4, USP48, OSGIN2, BICD2, RACGAP1, RBBP4, ANP32B, BIRC5, PIF1, WDR91, MEF2D, SSU72, AFMID, NSFL1C, RPA2, MFSD11, LRP12, KIF11, DOCK2, UBE2H, RNF187, TUBA1C, F11R, CHP1, WHR1, FTH1, NUP98, AZIN1, KIFC1, WDR4, HMMR, MAPK14, SF3B2, CEP350, S100PBP, THOC1, SYNCRIP, NUDT8, DEPDC1B, MED23, ZNF837, C5, NOL9, EZH2, HP1BP3, SCAP, CDKN2D, LBR, CDCA7, SEC22C, H2AX, ARID1A, GLUL, RPS8, TRIM44, LRSAM1, KLHL21, HDAC2, CANX, DYNLT2, LENG8, FLYWCH1, HDAC4, TRA2B, RPP25, HPCA, PGRMC2, GPSM2, TMEM9B, MRPL53, CDC25B, AHI1, PCBP2, SESN1, ATF7IP, SETD6, RC3H1, RPL31, DDX46, AFF4, NRF1, IGHMBP2, LMNB1, COLGALT2, SNIP1, RAB11A, ZNF212, HJURP, EIF2D, AP3S2, COA6, CAPZA2, TUBB4B, MON2, GYPB, TRIM27, RDX, H3C7, DIABLO, TASOR, BARHL1, FUS, RASAL2, SRSF7, FZR1, ARMH3, XPOT, H2AC11, SQSTM1, LAMP1, GNL2, MTFR1L, HBQ1, AP5S1, HMGB1, REPIN1, C19orf38, SFPQ, ZNF33B, CKAP2L, PRR11, FAM133B, ERCC1, RNF26, CENPS, GMNN, ATP6V0B, NARF, ZBTB45, C21orf58, ZNF34, NAP1L1, COX4I1, GPANK1, CEP295, PIM1, THNSL1, CCT2, CNTRL, CPLX2, RPL5, NAV2, MAD2L1BP, ADAT2, HMGN2, ASPM, UBE2D4, GORASP2, MCM6, SUN2, SLC25A13, PHF1, CENPF, SOCS1, CDC20, ARL6IP1, DNPH1, COA7, ADK, CLINT1, SRRM3, SCAF8, FBXO5, PIK3R3, CCND3, SCAND3, COX5A, E2F6, FAM111A, POU2F1, STRIP2, SELENOH, NOL7, GAS2L3, CDK19, KIAA0319L, REEP4, USH1G, AURKB, KPNA2, RFC2, ZNF165, AIRIM, MRPL24, RAD9B, C1orf53, POGLUT3, NTMT1, MIIP, SACK1D, SLC30A6, TPX2, NEURL1B, MIB2, POLH, NASP, ECT2, MXD3, EPB41L5, KCNC3, MRPL4, SET, DDX20, FAM110A, IL5, KTI12, TIMM17A, ACIN1, MAP3K4, TMBIM6, NME1, NUP37, NUCKS1, XYLB, TMEM222, PLK1, ATP6V1F, DNAJC11, VGF, DDX21, EPHA10, UBALD2, OSTM1, HES4, ZNF850, CBLL1, DEPDC1, ATP2A2, SNX14, FOXRED2, RAB37, ARHGDIA, CDKN3, SNRPC, METAP1D, TBC1D15, ASH1L, ZMPSTE24, NFYC, LRRC8B, CKAP2, MRPL17, PRDX1, SEH1L, ALDOA, TTF2, GOLIM4, CKAP5, NEU1, SRD5A3, TGIF1, ILK, CCNA2, MKI67, GRSF1, ETV3, ASXL1, PPT1, CALM2, PDIA4, ADNP
Column: 41419_2024_6576_MOESM4_ESM.xlsx-S14-FOXM1_targets

Genes (436): SFPQ, DTL, FBXO43, GREB1, MIS18BP1, STIL, PIP4P1, CSTF3, NMBR, PABPN1, CENPN, CCP110, CDKN2D, KIF2C, AHCTF1, COX16, PHF19, NDC1, SGO2, TNPO2, TAF5, METTL13, DBF4B, JPT1, GTF2A1, TIMM10, H2AC11, CNTRL, BUB3, HNMT, KIF18A, NCAPG2, LRR1, CDCA3, MAD2L1BP, MDH1, CDKN3, ASH2L, TTC32, CDC27, GEMIN2, STAT1, HYLS1, TMPO, CNIH4, ANP32E, CDKN2C, SHCBP1, HMMR, PCF11, SYNGR4, TDP1, RAB11FIP3, TTF2, CBX3, HMGN2, DUS3L, RGS3, AURKB, HP1BP3, UBALD2, MZT2A, CDCA2, DCAKD, BLM, MFSD11, FBXO5, CUL3, IQGAP3, RAD51C, SAPCD2, H3C3, CENPO, EME1, CYCS, BUB1, UBE2C, CFAP43, E2F8, C21orf58, EEF1AKMT2, AURKA, RBSN, UBAP2, CAND1, KIF11, RNF168, H2AZ1, MTRF1L, RAD54L, PHTF2, CALM2, UBXN11, RBM15, PIF1, ARL6IP1, LNP1, CEP85, PABIR2, FAM76B, RFWD3, YEATS4, HACL2, HMGB2, EXOSC6, ARHGAP11B, NUP98, SPDL1, MED23, DHX8, MFF, FKBPL, MED7, PHF1, NFYC, ENC1, CDC20, NME1, CNEP1R1, ANLN, RBM39, SNRPG, TROAP, MGME1, RAPGEF6, ESPL1, KMT5A, KIF23, CCDC88A, HJURP, CBX1, DDX10, ALG8, TRAIP, POLQ, PLK1, RANGAP1, USP1, RRM2, SNORC, AKIRIN2, NIF3L1, PRRC2A, EFCAB11, CDC6, MPHOSPH9, CDC25C, UBE2T, CIP2A, CCNB2, GPSM2, PTTG1, CEP295, ESCO2, BRD8, SRRT, CDC25A, RACGAP1, E2F3, DEPDC1, CDC42EP4, CENPM, SPAG5, RFC3, CCNA2, HASPIN, CEP76, DTYMK, CEP44, PLEKHM3, DCLRE1C, FIGN, CEP70, H1-2, RCCD1, DLGAP5, LTV1, CENPF, RDM1, TMEM128, GTSE1, E2F1, SUN2, CENPC, ZNF165, ZNF232, COX8A, MAMSTR, TACC3, PLK4, FAM110A, POT1, FNBP4, PPM1G, RNF26, CKS1B, H2BC11, CCNB1, SNIP1, SPRTN, CCDC18, MCM3, CENPA, ASPM, NOP58, ATR, FZR1, NUCKS1, CEP55, ZWINT, MAZ, DEPDC1B, RBMS1, GIN1, ATL2, NDE1, TRAPPC6B, IPO4, PSMD14, ZCCHC8, ADAT2, GAB1, C2orf69, STMN1, RAD9B, PRR11, DIAPH3, PTGES3, TBC1D31, CDK5RAP1, TUBA1C, ATP5PB, HTR5A, KIFC1, CDK19, AFMID, IER5, CKAP2, AJUBA, LDLR, MDC1, SACK1D, CDCA5, COMMD4, THADA, BORA, PRIM2, CHCHD2, SRSF1, NAIF1, DEMA1, RPS7, MND1, LBR, RABGGTA, PMM2, MRPL57, SS18, SMPD4, KIAA0586, CENPL, H4C3, NEIL3, FUS, CENPW, MTFR2, ARHGEF39, PIAS1, ARMC1, LSM5, G2E3, TTK, BORCS7, IFT80, CEP43, H2AZ2, ARHGAP11A, CKAP5, GSTCD, GLB1L, CDC25B, LMNB1, COX17, SRSF10, MELK, XKR7, ATP13A4, KPNB1, TGIF1, KIF24, MRPL51, LCORL, HMGB3, APOLD1, THAP8, IPO11, KIF18B, ATAD2, GLRA1, PUS10, PNPT1, CENPE, FOXN2, NEMP2, NUSAP1, AKAP11, MRPS18B, SNRPD1, CEP192, TPX2, NUF2, PPM1B, NFIA, PBK, NUP35, KIF20B, ARHGAP19, NCAPH, CEP152, FERRY3, ZCCHC3, C14orf93, RBMX, TICRR, ODF2, GORASP2, AGFG2, NAGK, KHDC4, RTKN2, SAC3D1, EIF2AK3, HAUS8, HPR, TOP2A, CDKN1B, ZMYM1, PIMREG, CYB5B, CYB561A3, MKI67, ATAD5, RBL1, PLPP7, C4orf33, ZNF24, DCAF7, NUP37, SGO1, VKORC1, CBX5, CDK5RAP2, PRC1, ING3, MXD3, CDCA4, PNRC2, INCENP, H2BC4, KNSTRN, CCDC34, PHACTR4, CCDC163, KIF4A, KIF5B, DBF4, ASXL1, NCAPD3, CCDC146, WNK1, H2AX, DCAF16, G6PC3, GAS2L3, MPC1, CDK1, ECT2, CHEK2, TUBB4B, MEPCE, AIRIM, ATP5F1B, CNPY3, LARP7, RANBP1, EZH2, POU2F1, ZSCAN16, DCP2, HHIPL1, OSER1, CKS2, WEE1, RASSF1, POLH, KIF22, SPC25, CARD8, NPAS4, ARF6, KIF14, GINS1, SLC7A11, PSRC1, MASTL, KNL1, CCNF, PC, FOXM1, BIRC5, SLC33A1, KPNA2, CKAP2L, MAD2L1, H2BC17, SPC24, TUT1, MAT2A, CTCF, ZNF221, ZBED11, METTL4, CEBPZOS, CCNG2, ATF7IP2, SOD2, H3C2, SIAE, RAP2A, CTXN2, PRPSAP1, KATNA1, BRMS1L, CIT, BUB1B, ZSCAN12
Column: 41419_2024_6576_MOESM4_ESM.xlsx-S14-MYBL2_targets

Genes (432): RBM14, SNRPF, TCERG1, HLTF, CHD6, ERAP1, TPRN, HIBADH, ORMDL2, TMPO, ATP5PD, EDEM3, CHAF1A, TROAP, METTL13, COPZ1, FANCF, ZMYM5, C14orf93, DNM2, GART, CREB3L4, TTLL11, FLAD1, AIMP2, CNPY3, RNF34, PPIA, ESCO2, ANAPC5, ARMH1, CGGBP1, SPC25, STK11, PCLAF, RHPN1, TEDC1, ARL6IP1, DDOST, BPGM, ILF2, IP6K1, YIF1A, RAB5B, ACYP1, CCT6A, UCP2, SPC24, TMEM161A, FDXR, PDP2, LAMTOR4, ABL1, CREB3L2, PSMD4, ZNF689, ADGRF3, ANKRD11, CCNL2, USP42, ACOT8, SACK1D, ARL16, BTD, PTRH1, MSMO1, BBS12, ANP32A, CENPF, ORC3, ERI3, HYCC1, MAMSTR, CHEK2, ZNF574, PNN, CENPM, GLRX5, RTN4, RFWD3, NAIF1, C5orf22, GPR108, CREB3L3, C21orf58, HNRNPAB, CDCA3, CAT, TUBB4B, DCUN1D4, NABP2, MANF, PCNX3, PRRC2B, P4HB, GBF1, UBE2T, HERPUD1, H3-3B, WDCP, PLPBP, SLC26A2, WARS1, CENPK, CHCHD2, CEP152, KIF1B, NIPAL3, RAB4B, MED24, CNNM2, JUP, ZBTB3, ZFAND2A, TMEM94, CHD8, MVD, FDFT1, DNAJB5, SP3, EXOC4, PDK2, ERCC2, ZMYND8, TECPR1, ATP6AP1, ATP5F1B, RAB8A, G3BP1, ZNF584, NCOA2, DNAJB11, AGBL5, CCDC61, SFPQ, MPV17L2, HSP90B1, PANK2, ELAC2, PPM1K, IMP3, CFAP43, GINS4, TMEM97, SLC11A2, CYLD, FDPS, PSMA5, PROSER3, IER5L, YWHAQ, HMGCR, CYTH2, SPAG7, DRC3, PRR14, BCL2L1, GMNN, ABCB8, RWDD1, ORC2, FYN, PNPO, PDZD7, DHCR7, KIAA0319L, STARD7, RRM2, CKS1B, CNOT1, ANP32E, CCDC77, ATP5IF1, BBX, CCDC66, PET100, EHBP1, COPE, FBXO24, KANK3, ZNF436, CFAP20, GGCT, ZNF555, MCM3, MORN4, PRKACA, TTBK2, CARS2, SLC25A19, RAD54L, TARS2, MTFR2, ZNF77, PIN1, IBTK, RAD51B, WHAMM, RPN2, EIF5, TMEM170A, FKBP14, COPZ2, LZTFL1, PTBP1, AARS1, ATF7IP2, ALKBH7, VCP, PHTF2, ZNF8, ARRDC4, KPNB1, TCF19, ZNF774, FBXO5, NUBP2, CDK5RAP3, ZNF691, AK2, QRSL1, ARL6IP6, HNRNPK, HMGCS1, HYCC2, JPT1, DOLPP1, MAP4, CEP131, CCT3, H2AC15, DCLRE1C, C16orf95, KAT7, EVI5L, ZC3H6, DEDD2, STIL, RPL18A, MRTFA, LMAN2, TSLIG3C, NARF, ZNF564, TDRKH, IARS1, CHLSN, USP16, TMEM160, RBM39, PHPT1, HMGB2, MSH2, DDA1, GLO1, EPB41, CANX, MPND, NFATC2IP, RNF13, DCAF7, LENG1, XRCC3, ATP5MC1, STT3A, PACSIN2, RAB11B, KLHDC10, SPTLC2, LZIC, LMTK2, DIAPH3, CDK2AP2, TOP2A, MIEF2, UQCC5, FOXRED1, PSAT1, ARL4A, GLYR1, ZNF687, TPX2, H2AZ2, YBX1, ABCA7, CCDC137, ZSWIM1, AP2A1, MTMR4, SGO1, CSE1L, UGP2, COQ8A, POLR3K, SEC31A, RPL13A, ZBED5, CABIN1, NUCB2, MON1B, ZWINT, NUMB, DCAF15, KCNAB2, CCT7, AP3M2, EDF1, HINFP, SP2, CYCS, MTMR12, SSR3, CNEP1R1, ANKRD27, GOLT1B, ZMYM2, UBALD2, ANKRD54, ACTR1A, SPRYD3, NF2, LCN12, JPT2, SLC25A42, EIF2AK3, CDKN3, HBP1, ZNF138, SF3B5, TMEM45A, CEP68, ACTL6A, HNRNPLL, MEAK7, LIN37, RUVBL1, PDIA4, FAM204A, FMNL3, YJU2B, FICD, FHIT, SRP9, CDR2, SMIM7, TICRR, KATNB1, AEN, ENO1, KDM4B, ETF1, PRC1, SHKBP1, ANKZF1, CALR, ADRM1, MDC1, GTPBP1, SAP30L, CCNB1, MSANTD4, AAMP, RBM42, KANSL2, TOM1, MRPS12, ISOC2, CALM3, HNRNPC, KAT6B, ARID4A, CEP89, GATAD2A, TXNIP, TYK2, NBR1, ZBTB9, ACAT2, DCP2, ARAF, PPP2R5E, ORC6, ZNF775, ATF7, WASF2, LAPTM4A, ZSWIM4, BAZ1B, GOLPH3L, GTPBP6, DPP3, NEU1, MPZL1, RFX1, AGFG2, KLF5, TRAFD1, MTR, CENPA, PER2, CHCHD6, ABHD2, MTOR, PGD, ACAP2, CKAP2L, PSMB3, KIF14, HOMEZ, AKAP8L, SP1, DRC10, KIF24, YJU2, NDUFAF8, CKAP5, ELP4, ORMDL1, THAP8, OTUB2, NUDT21, RBM27, GOT1, STIP1, TBC1D22B, KMT5C, EIF4A1, AFMID, AIRIM, ANKRD39, RAB3A, MCM5
Column: 41419_2024_6576_MOESM4_ESM.xlsx-S14-NF-Y_targets

Paper: PMC10928104
